Source: Rummagene, which extracts columns of genes from supplementary tables. Genes are given as human symbols even where the study used another organism, and not in the table's order.

Genes (15): CD27, CD70, EDA, EDA2R, FASLG, TNFRSF11B, TNFRSF18, TNFRSF19, TNFRSF21, TNFRSF9, TNFSF13, TNFSF13B, TNFSF14, TNFSF4, TNFSF9
Column: fmolb-08-689037.nxml--Gene; Table2.DOCX-0-Gene
Caption: found 15 genes that contained seven TNF family genes and eight TNFRSF family genes (**Table 2**)  15 genes associated with patients’ OSCD27CD70EDAEDA2RFASLGTNFRSF9TNFRSF11BTNFRSF18TNFRSF19TNFRSF21TNFSF4TNFSF9TNFSF13TNFSF13BTNFSF14

Genes (339): ACAT1, ACE2, ACHE, ADA, ADAM12, ADAM8, ADAMDEC1, ADH1C, AGTR1, AIM2, AKR1B10, ALDH6A1, ANGPTL8, ANKRD2, ANO4, APCDD1L, APCS, APOA1, APOB, APOBEC3H, APOC1, APOC3, APOH, APOL1, AQP9, ATP2B2, ATP8B3, AURKB, AVPR1A, AVPR1B, BASP1, BATF, BCL2A1, BEST4, BSPRY, C11orf86, C19orf33, C1QL1, C1R, C1S, C1orf210, C2, C4BPA, C5orf46, C8G, CA4, CARD11, CCDC91, CCL18, CCL19, CCL20, CCL21, CCL5, CCN5, CD177, CD27, CD38, CD3D, CD7, CD72, CD79A, CES1, CHI3L2, CHRDL2, CLIC5, CLMB, CLMP, CNFN, COL8A2, COMP, CP, CPN2, CPNE7, CRABP1, CRP, CRYBB3, CSDC2, CTSE, CTXN3, CUBN, CWH43, CXCL1, CXCL13, CXCL5, CXCL6, CXCL8, CXCR3, CYP17A1, CYP4A11, CYP4A22, CYP4F3, CYP8B1, DERL3, DES, DNAJB13, DNER, DPEP1, DSG2, EDA, EFNA5, EGF, ENAM, ENTREP1, EPS8L3, ESRRG, F2, F3, FABP4, FABP6, FAM180A, FCGR1A, FCHO1, FDCSP, FGA, FGB, FGG, FLNC, FLRT3, FOSB, FOXI2, FOXP3, FRAS1, FREM2, G6PC1, GABRB3, GBP5, GCNT4, GFPT2, GHR, GPAT3, GPD1L, GPHN, GPR15LG, H1-4, H2AC20, H4C5, HAO2, HAUS7, HMGCS2, HP, HPD, HSD11B1, HSD11B2, HSH2D, IGFBP1, IGFLR1, IGLL5, IL17RD, IL1R2, IL20RB, IL2RA, IL2RG, IL6, INHBE, IQSEC3, IRF6, ITIH2, ITIH3, ITPKA, JAK3, JCHAIN, KIF20A, KIT, KL, KLHDC7B, LAG3, LBP, LEF1, LGALS12, LGALS4, LIN7A, LIX1, LOC102724971, LRG1, LRP2, LTB, MAP4K1, MAP7, MAP7D2, MAPT, MARCO, MAT1A, MELTF, MFSD2A, MGAM, MISP, MMP1, MMP12, MMP19, MOCOS, MT1A, MT1X, MT2A, MUC20, MYBL2, MYL3, MYO7B, MYRIP, MZB1, NCOR2, NCR3LG1, NICOL1, NKAIN4, NPEPL1, NPR3, NR3C2, NTN1, NUPR2, OGDHL, OPCML, ORM1, ORM2, OXCT1, PACRG, PADI3, PAEP, PAGE5, PAH, PAIP2B, PANK1, PCK1, PDCD1, PDK4, PGF, PI3, PIM2, PKP1, PKP3, PLA2G2A, PLA2G2D, PLCG2, PLG, PLTP, PPARGC1A, PPDPFL, PPP1R14D, PPP1R1A, PRAME, PRIMA1, PRLR, PSTPIP1, PTGER3, PTH1R, PTPN7, PTTG1, PYCARD, RARRES1, REG1A, RFLNA, RNASE2, RNF152, RTN4RL1, S100G, SAA1, SAA2, SAA2-SAA4, SCGN, SCNN1B, SCNN1G, SDS, SEMA3D, SERPINC1, SERPINE1, SERPINF1, SFRP1, SH2D2A, SIM1, SIRPG, SLAMF7, SLAMF8, SLC10A2, SLC16A12, SLC16A9, SLC17A9, SLC18A3, SLC22A11, SLC22A12, SLC22A6, SLC27A2, SLC34A1, SLC34A2, SLC38A5, SLC3A1, SLC5A1, SLC5A8, SLC6A18, SLC6A19, SLIT2, SLN, SNCG, SOSTDC1, SOWAHB, SPINK13, SPON1, SRPX2, SST, STEAP3, STUM, SYCE1L, SYT9, TBC1D10C, TBC1D14, TF, TFPI2, TGFBI, THSD7A, TIGIT, TIMP3, TMEM171, TMEM174, TMEM213, TMEM252, TMEM38A, TNFRSF18, TNFSF14, TNNT1, TNNT3, TOX3, TPSG1, TREM1, TRHDE, TRIB3, TRIM2, TRIM54, TSKU, TSPAN5, TUBB4A, UBE2C, UBE2QL1, UCHL1, USP2, VSTM2L, VTN, WDR72, WFDC5, XCL1, ZAP70, ZBTB7C, ZNF683
Column: Table3.DOCX-0-gene
Caption: Click here for additional data file

Paper: PMC8194470
